Paper: PMC10979608 (part 3 of 3)
Gene lists read by software from the paper's tables and supplementary files (Rummagene). Names were converted to human gene symbols, whatever the organism studied; row order is not kept.

Column: 13059_2024_3219_MOESM11_ESM.xlsx-Fixed_Cryo_vs_Fixed_UP-gene
Genes (639): ALDH18A1, STK4, COA3, IDS, FNBP1, MAGT1, ELL2, PPP6R3, PMAIP1, RAPGEF1, KMT2E, TOMM5, H2AZ1, JADE1, DNAJB9, DNAJB1, ARID1B, KLF6, JMY, BZW1, ATP5F1A, PPP2R5C, YIPF5, ELF1, GNAI3, BDP1, ATP5MC3, SUCLG2, CHORDC1, RPS3A, PCBP2, EDEM3, SCOC, CD46, WIPF2, CHD1, CDC42SE2, RBBP4, IER5, IKZF3, RGCC, MT-CO3, DNAJB6, TAPBP, MOB3A, RBM3, CFLAR, CD24, ARID1A, HAPSTR1, MT-ATP6, SELENOW, PGK1, MRPL20, IK, SOX4, SNX6, MPRIP, KDM6B, TAOK3, DAZAP1, INTS6, ESYT2, ZBTB10, GLS, MT-ND2, PUM1, PTBP3, DCAF8, PPIG, H3-3B, PSME4, MTPN, TYMP, PIM1, HNRNPA1, SUGT1, PNKP, BUD31, SF3B2, HNRNPA3, LIME1, ZC3H12A, PRPF38B, HSPA1A, TAGAP, BAZ1B, NUP58, IFT25, BIRC3, PDE4D, ANKRD12, MT-CO2, EPC1, PSMA4, SLC25A36, DDX6, RBM25, RESF1, DENND4A, IDI1, ZNF165, VOPP1, EHD1, CLK1, YIPF4, KLF5, LRRFIP1, NAP1L1, TFG, NFAT5, KRAS, C16orf54, PNRC1, SLC38A1, RTRAF, RSRC2, UBR2, SUCLG1, DDX17, CLN5, OGA, PLK3, TAF7, DDX3Y, NANS, TXN, EIF5A, TMF1, SPTY2D1, RSRP1, CD53, COPA, MAVS, EIF3K, SPATS2, MIDN, LONP2, SIRAL2, RNF139, FAM53C, SAP18, PABPC1, SLAMF7, POU2AF1, WNK1, KLF13, COA4, CREBRF, INSR, STRAP, RSBN1L, RPS17, ARL4C, EIF3I, CSRNP1, RPL13A, TANK, CD69, ARF4, EMC4, MTHFD2, CITED2, TIPRL, SERBP1, DICER1, ADD3, TMEM50B, PPIL4, GPR160, UBXN4, TECR, SMCHD1, RPS6, SCAF11, DDX24, RBM39, SFPQ, FYB1, RABEP2, SET, TRA2B, DUSP1, ATP5PB, CYLD, TFRC, HNRNPF, VMP1, NDUFA5, BCLAF1, NRARP, CDK12, DENND1B, YME1L1, CHD9, YPEL5, TNFRSF17, RASGEF1B, REV3L, ATP5F1B, HSPA2, ARHGAP5, WDR82, FUS, G3BP1, SEMA4D, PCNX1, MBNL1, TNFAIP3, FNIP1, TNFRSF14, ASXL2, ZNF791, HSPA9, BTG2, CNOT2, NDUFS3, PNISR, KMT2A, RPL13, C19orf25, ZRANB2, NDUFV1, TAGLN2, TMEM123, CCDC47, HSP90AA1, ZC3H15, TPM3, ANKRD28, RPS20, KATNBL1, MRPS24, ANAPC5, CD48, NDUFAB1, EIF4A3, TXN2, SLU7, SRSF11, ANKHD1, ASH1L, CALM2, ATOSA, FGFR1OP2, HNRNPUL1, TTC3, FNDC3B, SERPINB9, ZNF207, ZFP36L2, ARIH1, SRSF3, EGLN3, IQGAP1, JUN, TMEM170A, GPX2, PTPN2, MFAP1, NIPA2, YIF1A, PNN, PPP1R12A, RPL7, PELI1, FOSB, LCOR, HSPA1B, EIF2S2, RPS11, PUM2, STAU1, CTNNA1, DECR1, PTGER4, CHCHD7, HNRNPL, STARD7, NDUFS8, WIPF1, ATP5MC2, PIGT, HSPE1, TMED10, AKAP13, BAG6, CYP51A1, TNRC6B, ID2, ATF7IP, PLCE1, HBP1, BRD4, MT-ND1, VPS13D, CLINT1, FAM133B, TCP1, CHD4, PDE7A, RPS2, MRPS12, P2RY10, ATF4, SAR1A, UQCRC1, HSPB1, FAM120A, RORA, HSPA8, RHOB, PIM2, PPM1K, APRT, GLIPR1, RALGAPA1, TENT5C, CDV3, IRF1, ARPC5, SHROOM1, NMRK1, EIF1, MT-ND5, PCK1, OGT, CSKMT, CAMLG, MKRN1, DAZAP2, ODC1, RBMX, PNP, ATP5MC1, NR4A3, SETX, SSBP1, MT-CO1, TRIM56, GOSR1, RPL10, ZNF267, SLC2A3, STOML2, POLR2J3, PIM3, SIRT2, SCO2, PSMA5, G3BP2, TIPARP, ATP5PO, GGNBP2, SQOR, CDK2AP2, PNKD, MAP3K2, FBXW7, ZC3HAV1, YWHAE, NR4A2, MRPL21, CRELD2, NIPBL, SRSF7, MIER1, YIPF6, KPNB1, RLF, SP100, ZNF292, MPC1, CSDE1, EIF1AX, SRRM2, EWSR1, MPG, PPP1CB, ZFP36L1, NABP1, CPEB4, MKNK2, DDX5, HELB, RPS10, WDR13, PABPC4, AHCTF1, KDM2A, HNRNPA2B1, CCL5, PHB2, TRAF4, AMD1, SLC25A37, UBE2N, MMADHC, PPIA, PSMC6, NUDC, BPTF, CD44, FOSL2, PPP1R15A, RASGRP1, NBEAL1, ZBTB11, DDX3X, CPNE1, MLEC, DNAJA1, MT-CYB, AGO2, MAPRE2, ING1, PRKAR1A, ARPC5L, CCDC88C, CEP350, HM13, STAT3, UBE2D2, TPD52, CSNK1D, MYLIP, CLPP, ANKRD11, PRDX2, PREX1, CYCS, EIF5, VPS4B, IFRD1, RGS1, TAB2, ATXN1, MGST1, ADD1, TUFM, ATP2B1, EIF3A, GTF2A2, TARDBP, ABCA5, STK17B, ANKRD37, RPL23, HNRNPH1, EGR1, SUGP2, UPF3A, PCSK7, PPP1R15B, HSPD1, EIF4A1, NFKB2, BRAF, CCNL1, CBX3, CHMP4A, TSPO, WAC, UQCRC2, ELF3, CMTM6, SMIM7, REL, TMEM107, EDEM1, PDK1, CELF1, GSTK1, SLC44A1, ATP5PD, MLXIP, PDCD4, RAD21, TOMM22, POLR2A, ZNHIT1, RYBP, RBM47, RHOQ, NDUFB9, CCNT1, MRPS33, AUP1, TSC22D2, SLK, NDUFS4, BAZ1A, EMB, TOB1, KRR1, IRF2BP2, RPL15, FAM162A, COX7A2L, MT-ND6, NKTR, GABARAPL1, YWHAZ, AHNAK, SPEN, TPST2, FOS, ATP5F1C, NFKBIZ, ZFAND5, TMEM243, SATB2, MPC2, SPSB3, PRDX5, BACH1, RPLP0, EIF4G2, PER1, SYNE2, TMOD3, PSMD1, TSC22D3, RPL31, NGRN, ARL4A, VDAC1, PCGF5, ADGRE5, ZNF827, DCTN2, ZKSCAN1, RBM8A, REV1, ITSN2, NME1, MT-ND4, PATJ, SNRPA1, PRRC2C, IFT57, RPS9, TBC1D22A, SFSWAP, SNRPB, NCOA3, HECA, GLCCI1, N4BP2L1, NEU1, CYB5A, GNAS, TRAPPC1, MYADM, EEF2, BCL2, RPL9, EIF3E, RSBN1, UFM1, HSPH1, CNBP, JMJD1C, MLF2, DUSP10, TOMM20, RAD23A, GPBP1, HEXIM1, HNRNPU, PRDM2, SDC1, GOLGB1, DDX39B, KAT6B, ECI2, CDC14A, GOLGA4, USP16, COX20, TUBA1B, BRD2, DAP3, ANTXR2, TUBA4A, HNRNPC, COQ7, CUL3, MEPCE, TOB2, ATRX, CISD2, SRSF4, NFE2L2, NUFIP2, EIF4A2, ACADM, GNG2, IRS2, GFPT1, MRPL34, ZBTB38, PRMT1, MRPL28, FAM107B, PARP14, RNF213, DIDO1, SS18, SRSF5, UBA1, ZNF644, UBALD2, PDCD5, KIF5B, DUSP2, PSMA6, MPHOSPH8, SLC25A4, HIPK1, UBE2D3, PTPN1, ZNF91, PAPOLA, CD55, GTF2B, SMG1, HNRNPA1L3, NRBF2, LSM1, CHD2, HSP90AB1, ANKRD13A, ARGLU1, RALGDS, NFKBID, TGIF2, HNRNPK, ZFP36

Column: 13059_2024_3219_MOESM11_ESM.xlsx-Fixed_Cryo_vs_Fixed_DOWN-gene
Genes (949): SKP1, ITM2C, NDUFAF3, GTF3A, RIOK3, MGST3, RHEB, CHP1, EMC6, CYB561D2, EIF2AK4, VTI1B, CCDC91, COX17, PRAP1, MGAT4B, RALGPS2, GSDMD, UBE2V1, TAX1BP1, ACAA1, TXNDC17, AIP, PSENEN, MT-ATP8, ITGB7, PLEC, IGBP1, SMIM26, SNX3, CTDSP1, TMSB10, YY1, MSRB2, HNRNPR, TMEM176A, CEACAM6, FCGBP, AURKAIP1, ERH, ACSL3, PSMB2, PPM1G, NOP10, ATP5MK, SERINC2, RBIS, TMED2, DYNLRB1, ATP5F1E, PLS1, RPL35, VSIG2, ANPEP, MRPL54, CHMP2A, ITM2A, LSM12, LRP10, CAMTA1, PRSS23, SELENOM, SNRPF, VSIR, TMPRSS2, RAB11B, TMEM208, RHOC, SFXN1, ANXA5, HHLA2, GMFG, ATP6AP2, SPCS1, CYP3A5, TRAPPC5, GRB2, TOMM7, PSME1, MICOS10, GBP2, CHCHD5, SUDS3, LAMTOR1, EIF3L, PSMB9, PSMD9, RPS15A, GADD45A, DNAJC3, ARCN1, RPN2, CCPG1, IFNAR2, SLIRP, PHLDA2, IL10RA, ERP29, ATP5MF, GPS2, FNBP4, TXNDC15, PARM1, NEDD8, UBL5, GABARAPL2, TUBB2A, RPP21, MICOS13, PGLS, ZNF706, TMEM54, PFDN5, FDPS, TSG101, TMCO1, ADI1, PADI2, RRBP1, SPINT2, MALL, GMPPB, SDF2L1, SURF1, LAPTM4A, GTF2A1, PPP4C, PYURF, ATP5IF1, MRPL51, UFC1, SELENOP, PSMB10, COPE, THBS1, DYNLT3, ATP5MG, CALM3, PIGR, PLIN3, ETS2, RAB5C, PTRHD1, TUSC2, TXNL1, PEPD, IDH3G, NDUFB1, RNASEH2C, NDUFA12, VPS36, SUMO2, ABHD3, ID1, SPATS2L, NUCB1, CAPN2, MISP, SLC40A1, COXFA4, RPS13, ETFB, HLA-DPA1, HLA-F, NR1H2, KRT8, TNFSF10, KDELR1, CHCHD2, TM9SF1, UTP23, EHD4, C1orf21, SLC39A7, DHRS9, MRPS10, TPM4, UQCR11, SERF2, STK17A, ATRAID, MRPL52, RPS15, ITM2B, SDHD, MDK, RAB1B, ST14, SERINC3, NDUFS5, CUTA, KRT18, RPL39, COX6A1, FBXW5, SLC25A39, BTG3, MT-ND3, PSMA1, LITAF, RPLP1, PTTG1IP, FBXL15, AREG, SERP1, MESD, MAPK13, HEXA, PBDC1, SLC3A2, CSNK2B, OCEL1, ROMO1, JCHAIN, CD177, ITGB1, P2RX4, NUDT14, TGOLN2, RNMT, ANXA2, CHURC1, BLOC1S1, CNIH4, DNAJC4, EPAS1, PDLIM1, DHRS3, ACAA2, TSLIG1, XBP1, IFNAR1, RPS3, NDUFS7, USE1, RER1, UQCRFS1, FAM3D, CCT7, DBI, POLR2C, ACTN4, TOMM6, SDCBP2, MICAL1, CAPZB, LGMN, RRAS, MGAT1, CLDN23, TIMM17B, LAMTOR4, MGLL, PNPLA2, RPL36, TOP1, MMP24OS, MRPL57, ISCU, CEACAM1, MUC13, CD63, NCBP2AS2, P4HB, MRPS21, TCF7L2, FIS1, COX5A, MAGOH, GUCA2B, PDLIM2, TOX4, CYFIP1, AKAP19, COBLL1, ARFGAP2, REEP5, GHITM, MYL12B, MPST, TLN1, DAD1, OPTN, ASS1, NCF1, PCMT1, PSMA2, MBP, MUC20, FUCA1, IFI35, NAAA, IL32, NUB1, S100A13, CRYL1, JOSD1, RAB18, METTL9, HLA-B, ACTR2, GRN, UBE2E3, STX5, DDT, PSMC4, HLA-E, TIMM8B, ANAPC11, SSR2, DST, HMGN2, PLAAT4, SLC35B1, UBXN1, MYDGF, CLDN3, PDCD6, NDUFB10, GUK1, SPINT1, SERPINB1, CD151, RFK, NDUFA13, RPS26, RPS23, CCNI, SRPRA, MDH1, RPS6KB2, PSMB1, PSMB6, COX8A, POLE4, PSMB8, CTSB, CAPN1, ANXA4, NDUFA7, PSMG2, SQSTM1, SCNN1B, RNH1, KDELR2, ERGIC3, RPL29, CDHR5, OS9, CHMP2B, OAS1, VDAC2, MZT2B, CDKN2B, GUSB, SPTSSA, SUN2, DDX60, RHOA, PHPT1, ATP6V0E1, ARF3, FAU, HYOU1, MICU2, RNF149, TMBIM4, PHF1, HMGN1, CORO1B, ADIRF, MRPL33, GPX4, OCIAD1, VPS51, B2M, TSSC4, RNF115, COX7C, ELOB, DSC2, DDOST, SFT2D1, NDUFS6, ADSS2, INF2, RPS21, POLR2J, TWF2, STUB1, VAMP5, GPAA1, C19orf53, SPAG7, CFDP1, TMEM87A, FXYD3, BAD, RABEP1, UVRAG, AOC1, B4GALT1, PITHD1, LPIN2, CEACAM7, CD47, THRAP3, SLC6A8, SLC51B, ENTPD8, TMEM14B, GALNT7, RALA, BCL2L11, RPL38, PRKCSH, UQCRB, TADA3, DSTN, ARL6IP4, FBXO32, CCDC85B, ADRM1, APP, MARVELD3, CD9, DNAJC19, PERP, BNIP3L, SLC35F5, FTH1, ACADVL, NDUFA11, PRR15, ARL1, RPA3, YWHAB, HSBP1, XRCC5, TMEM14C, CTSS, SCAMP2, SELENOK, TAX1BP3, RANBP1, ZFAND2A, ARPC2, HIGD2A, DYNLT1, SAMD9, COX6C, EDF1, COX5B, GPR15, RBX1, PKN2, STXBP2, BLVRB, GSTP1, LAMTOR5, PSMA7, VAPA, COPG1, PGRMC1, TMEM219, NDUFA6, MTDH, PSMB3, ATP5MJ, JAK1, ACTR10, VPS28, CLTA, GPA33, MYL6, ALKBH7, KIF21A, TSPAN1, ATXN10, SPAG9, SURF4, GINM1, RPS14, TSPAN3, RNF181, PTGES3, BRMS1, CLIC1, CCL15, SPPL2A, JTB, LYPD8, MRPL36, TMEM59, RAB2A, MZT2A, F11R, CTSZ, ITFG1, CTDSP2, HAGH, TMEM179B, ATOX1, CAPZA2, RNF10, UQCR10, TPI1, WASF2, SELENOS, NCOR1, SEC23B, SEL1L, POLD4, PINK1, FBXO34, DRAM2, NDUFB11, HAX1, XRN1, CYC1, HEXB, ARPC3, NAA38, RPS27A, COMMD6, SCAND1, AQP8, UBA52, PSAP, RPS29, PSMA3, DPP7, LMO7, BBLN, CCT3, BSG, NSD3, RNF13, RPS25, DR1, SCNN1A, TMEM141, PSMD7, ARLN, CRBN, RNASET2, TMEM50A, TRMT112, AP2S1, GABARAP, BTN3A2, SMPDL3A, LAMA3, MOB2, PET100, NDUFA1, GBP3, ECH1, TMEM258, SRP14, PKIB, CAP1, ATP5PF, SOD1, WDR83OS, IL10RB, MRPS34, ATP6V0B, CSTB, LGALS3BP, ARPC1A, LSM8, SENP6, FKBP8, CIB1, GET3, EIF3H, RPL8, ENO1, KTN1, TMBIM6, RAP1B, RPL41, SLC16A3, LMAN2, RPS12, MRPL38, CALCOCO2, NDUFB3, ATP6V1F, RTF2, TMEM167A, DERA, ZFAND2B, NSFL1C, H2AJ, RPL28, IL2RG, SLC26A3, NAPA, IFNGR1, RPL37, CA4, FTL, RAB4A, ATP6V0C, TMED9, EAPP, SIGIRR, SNRPB2, UFD1, LSR, ORMDL2, TEX264, MRPL41, REX1BD, PAFAH1B1, LTAP1, WASHC3, BCAS1, COPB2, ARL14, PIN4, NDFIP1, GUCA2A, RAB7A, RPL35A, SARAF, CAST, CENPX, BABAM1, CST3, PSMD8, NOP53, DCXR, IFI27L2, AGPAT2, HPGD, CCT8, MIEN1, MYL12A, AKAP8L, ALDH2, CALR, SLC25A5, IRF9, HINT2, SNU13, NAPRT, ILF2, HLA-C, LAMTOR2, ANXA11, HADHA, RPL34, NSMCE4A, TMEM176B, ST8SIA4, CDHR2, EIF3G, SMAP1, SRI, MUC12, GNG12, NDUFB4, RBM17, SEPHS2, SLC25A3, CHMP5, BAG1, MAP1LC3B, TMEM256, ABCG2, SF3B6, EMC3, CNPY3, GALNT3, ZG16, TPMT, HSD17B11, C1D, NDUFB7, RAB8A, UQCRQ, VAMP8, RPS28, GSN, SELENOH, COX6B1, SEC61B, H4C3, EIF2AK1, TRAPPC2L, BRK1, SBDS, NDUFB2, SH3GLB1, EPN1, TMED4, GPR108, RNASEK, CDC37, HMG20B, TMIGD1, PDIA6, SDHA, CARD16, DDAH2, PLAUR, ARF1, PARP4, TRIR, CCDC59, CHID1, ACADS, DHRS7, ABCB1, RPL27, CXCR4, SEM1, COPS9, RPN1, KRT20, DERL1, SMDT1, YPEL3, TXNL4A, C19orf33, RNF216, CDK5RAP3, IDH2, CD59, LRRFIP2, NDUFV2, SDHB, ADM, RABAC1, FABP1, FXYD5, TNFRSF1A, SYF2, IFI27, ARSA, GCNT3, MED16, RNF7, CTSD, UPP1, MAGED2, COQ10B, IL6R, NDUFC1, TJP1, POLR2I, RAB5IF, MDH2, ACOX1, LGALS3, PRDX6, UBE2A, COPZ1, WDR45, EMP1, TMA7, SAR1B, PPP1R14D, EPCAM, STAP2, POMP, ATG3, CDC123, NT5C, LAMB3, COX14, COX7A2, AP2M1, SIL1, GPRC5A, VILL, TAP1, MYO15B, AK1, MAN2B1, CLDN7, OXSR1, CIRSR, SELENOF, UBE2L3, AP1S1, ECE1, MRPS18C, CERS2, LRPAP1, SH3BGRL3, TIMP1, CLSTN1, RALY, TERF2IP, PRELID1, RPL36AL, RPS27, CEACAM5, SNX9, FCGRT, METTL26, ATP5ME, TALDO1, APPL1, NRBP1, COL17A1, SMIM22, MPDU1, NDUFB8, CCNDBP1, SCPEP1, ELOC, GADD45GIP1, C14orf119, DDX18, CKB, NAXE, NOL7, TFF3, SRP9, TCF25, PQBP1, EMC7, TSTD1, COX7B, S100A6, MEP1A, MUC2, CTSA, POLR2L, PARK7, UBE3A, VAMP3, SCARB2, TBCA, TRIM31, APPL2, DDX46, RPL30, TMEM70, UBXN6, SDF2, CDC50A, TGFB1, LSM3, JOSD2, CFL1, TMEM9B, UXT, CLDN4, CHCHD1, KRTCAP2, OST4, PSMD11, HTATIP2, RPL18, OSER1, KIF2A, RPL36A, TM9SF2, EIF4H, LAMP2, SNRPN, PJA2, TMSB4X, HSD17B2, BST2, TMEM37, IP6K1, PLEKHG6, GNG5, RND3, YIPF3, BIRC2, SNRPG, DNAJC15, RPS27L, PSME2, IRF2, HLA-A, RWDD1, NDUFA3, RAB9A, ATG5, UQCC2, EIF3D, ARHGDIA, HADHB, MT-ND4L, PRSS3, NUDT16L1, RTCB, GIPC1, NDUFA2, CCNH, TXNIP, MRPL43, H1-2, CCDC68, DESI2, SDF4, RHOF, PHGR1, CIAO2B, RNF114, FIBP, SSR4, PLPP1, PDIA3, NDUFC2, PDHB, SEC61G, APLP2, PSMD2, C1orf122, MAPK3, MRPS26, ABHD17A, ISG20, AKR1A1, NEDD4L, EIF3F, DCTN3, PPP1R10, CTSC, CASP7, PLAC8, UFL1, TCIRG1, CHMP4B, UBE2B, SREK1IP1, KRT10, ST6GALNAC6, CLCA4, VKORC1, KGD4, SRP54, CYP20A1, ATP5F1D, MS4A12, ARPC1B, TPM1, PDCD6IP, DPM3

Column: 13059_2024_3219_MOESM12_ESM.xlsx-B_cells_UP-Differentially_expressed_DE_genes_between_fixed_and_fresh_human_colon_biopsies_separated_by_cell_population
Genes (16): ZNF331, NIBAN3, TCL1A, HLA-DRB1, TMEM123, SARAF, SERP1, CD72, YBX3, FCER2, NCF1, JUNB, CD83, BTG1, CHMP1B, NOP53

Column: 13059_2024_3219_MOESM12_ESM.xlsx-B_cells_DOWN-gene
Genes (17): S100A4, LGALS1, HSP90AA1, HLA-B, MT-ND1, MT-CO3, RPL13A, MT-CYB, MT-ND4, MRPL18, MT-ATP6, VIM, S100A11, CRIP1, RPS10, B2M, MT-CO2

Column: 13059_2024_3219_MOESM12_ESM.xlsx-B_cells_cycling_UP-gene
Genes (83): MAP1LC3B, CCNG2, SRSF5, ACY3, CD53, RFTN1, CCNI, MCTP2, LPP, TCEA1, CXCR5, HDAC7, HMCES, MS4A1, HLA-DMA, GMDS, RGS13, TUBB3, BCL7A, FGD6, MAP4K4, BACH2, NR3C1, MARCKSL1, MEF2B, MYBL1, BCL11A, VPREB3, CD22, HERPUD1, PAX5, TCL1A, ARID5B, CCDC144A, MFHAS1, SWAP70, IRF8, RHOH, TMEM131L, HMGN1, GRB2, EBF1, PAG1, DAPP1, DENND3, PRPSAP2, POU2F2, METAP2, SERF2, CD79A, TMED8, SMAP2, NUGGC, VEZT, POLD4, TERF2IP, RAB30, TRIM38, MME, TMEM243, BPTF, LTB, LAPTM5, CD79B, HLA-DMB, SMIM14, ZNF608, GGA2, SERP1, YWHAB, RPRD1B, EZR, PLCG2, TMEM123, NEIL1, STAG3, IRAG2, SYPL1, BASP1, BIK, RAPGEF5, LIMD2, CD37

Column: 13059_2024_3219_MOESM12_ESM.xlsx-B_cells_cycling_DOWN-gene
Genes (17): SRGN, PREX1, TXN, EMP3, JCHAIN, VIM, CELF2, B2M, PSME2, MZB1, FTL, CD63, HSP90AA1, SUB1, MIF, HSPA1A, CRIP1

Column: 13059_2024_3219_MOESM12_ESM.xlsx-CD4_T_cells_UP-gene
Genes (58): RBM39, HMGN1, CD7, SELL, ATM, SON, HBP1, NOP53, MAGEH1, IL6ST, JUNB, ZBTB10, TNKS, CXCR5, RPS21, RPS27, TIGIT, RPS23, SCGB3A1, CD37, PRELID1, RPS28, MCUB, ITM2B, RNMT, RAB30, RPS13, CCDC85B, RPS29, COX7C, STK17A, SRRM2, TOX2, NDFIP1, HLA-C, TERF2IP, SPINT2, RPL30, RPL37, USP34, PASK, RPL38, RPS15A, UBE3A, PPM1G, EBAG9, PITHD1, RPS26, HNRNPDL, SARAF, GADD45A, MT-ND4L, SRSF2, C9orf72, GPR18, SERP1, CCR7, CD47

Column: 13059_2024_3219_MOESM12_ESM.xlsx-CD4_T_cells_DOWN-gene
Genes (47): ID2, KLRB1, SNRPF, CRIP1, SH3BGRL3, HSP90AA1, MT-CO2, MT-CO3, LGALS3, IL32, MT-CYB, HSPA8, MT-ND5, TNFAIP3, RPS10, TENT5C, SERPINB9, MT-ND4, MT-ND6, AP2M1, MT-ND2, RPLP0, EMP3, BRAF, HOPX, CCL5, MT-ND3, AHNAK, VIM, SAMSN1, FOSB, SYTL3, MT-ND1, LGALS1, CD63, NKG7, ARL4C, S100A4, S100A10, TMSB4X, RPL13A, ANXA1, S100A6, MT-ATP6, MYL12A, S100A11, MT-CO1

Column: 13059_2024_3219_MOESM12_ESM.xlsx-CD8_T_cells_UP-gene
Genes (22): HLA-C, NSD3, JUNB, TAGAP, MT-ND4L, DDX5, NFKBIA, RPS28, RPS29, PITHD1, MCL1, PRELID1, CEP57, MCUB, NOP53, FNBP4, SRSF2, EHD1, CCDC85B, ITM2B, TGFB1, SRRM2

Column: 13059_2024_3219_MOESM12_ESM.xlsx-CD8_T_cells_DOWN-gene
Genes (13): COPB1, MT-CO2, RPS10, MT-ND1, MT-ND3, MT-ATP6, MT-ND4, MT-CO3, UBE2A, MT-CYB, MT-ND2, RPL13A, MT-CO1

Column: 13059_2024_3219_MOESM12_ESM.xlsx-Colonocytes_1_UP-gene
Genes (7): JUN, PHLDA2, MT-ND4L, PLCG2, JCHAIN, CDHR5, MT-ATP8

Column: 13059_2024_3219_MOESM12_ESM.xlsx-Colonocytes_2_UP-gene
Genes (166): PNPLA2, NUDT14, CTTN, STUB1, HP1BP3, MRPL41, PNISR, HGS, TOP1, CRIP1, PNKD, YTHDF3, EDC4, PIGZ, STPG1, SLC26A2, ENTPD8, ERLN, SLC30A10, JUNB, CCDC91, DSC2, ARF5, NICOL1, APP, SMAP1, LRRFIP2, LRPAP1, CST3, MICAL2, MT-ND3, LAMB3, CFLAR, ATP1A1, PRELID1, HLA-F, H2BC9, IER2, CCDC93, CPAP, ITGB1, KLF10, VPS4B, PADI2, MSRB2, ETS2, NDUFA3, FOS, SPPL2B, MYO9A, PHLDA2, TMUB1, SLC1A1, MAPRE3, PWWP2A, SLK, CCNL2, MGAT4B, HYI, ABCC3, APPL2, PFKL, SEMA6A, NR3C2, WASHC1, H1-4, CD151, KDELR1, BICDL2, NCBP2AS2, CTSZ, LUZP1, ATP5ME, CCL28, CDC42BPA, ARHGEF16, RPS28, H4C3, CCDC47, SLC38A2, SPECC1L, CDIPT, SON, CLTB, SRSF5, COBL, TSPAN7, TAF7, IFI27L1, ANO9, PLCG2, GLOD4, HEBP2, SYTL2, PGLS, ZFP91, HLA-C, MT-ND4L, CDHR5, TMEM131, ZNF518A, TINAGL1, GOLIM4, SF1, SCIN, SLC9D1, TAPBP, STBD1, NOP53, SHROOM1, C3orf85, PLS1, COX5B, SRRM2, CA12, NCOR1, MT-ATP8, HSPG2, FABP2, COA4, MAST4, ITM2B, EXOC1, MBNL1, TMEM176B, KMT2C, ARF1, DHRS11, ATP2B1, BPTF, VAV3, SULT1A2, TXNDC17, ID1, JUN, FEM1C, NHERF4, SSH2, AKAP9, PFKP, CAPN15, MAML2, SEC23A, EIF2AK1, DYNC1LI2, CHMP4B, MYO1A, PAPSS2, RNF10, SAP30BP, ACAA1, TRAPPC5, NT5C, ZNF217, GRAMD2B, TMEM160, ATP5F1D, KRAS, SF3B2, MT1E, ERBB2, CDC14A, H1-0, PHYKPL, MPST, ACSS2

Column: 13059_2024_3219_MOESM12_ESM.xlsx-Colonocytes_2_DOWN-gene
Genes (48): SMPD1, OAZ1, LASP1, DHRS7B, GRAMD4, COXFA4L3, FYRD1, SURF1, GGNBP2, B4GALT4, SENP6, MUC13, ISG15, TMEM170A, SIRT6, RPL37A, DAZAP2, CD46, DCTN3, MOB3B, RPL13A, CASP5, HKDC1, ACADS, UBE2V1, GFPT1, GBP3, PGRMC1, ADIPOR2, PRR15L, TMPRSS2, LGALS2, TCP1, DIDO1, CTNND1, TMBIM4, TP53I3, PSMB6, CAP1, FKBP1A, RNF213, STRN3, CNBP, PPARG, CLRN3, ARF3, RAP1B, VMP1

Column: 13059_2024_3219_MOESM12_ESM.xlsx-Colonocytes_PLCG2_UP-gene
Genes (5): NFKBIA, MT-ND4L, JUN, PLCG2, JUNB

Column: 13059_2024_3219_MOESM12_ESM.xlsx-Colonocytes_PLCG2_DOWN-gene
Genes (6): MT-CYB, MT-CO2, MT-ND4, MT-CO3, MT-ND1, MT-ATP6

Column: 13059_2024_3219_MOESM12_ESM.xlsx-M2_macrophages_DOWN-gene
Genes (5): MT-ND1, MT-CO3, MT-ATP6, MT-CYB, MT-ND4

Column: 13059_2024_3219_MOESM12_ESM.xlsx-Plasma_cells_UP-gene
Genes (27): TERF2IP, SERP1, H1-10, TRAPPC5, TEX14, RAB5IF, H1-2, TGFB1, HLA-C, SRRM2, CCR10, RPS28, MT-ND4L, CRELD2, NFKBIA, RPS21, H3-3B, TMEM160, FBXL15, RPS29, JUNB, ITM2B, JUN, CCDC85B, NOP53, TP53I13, PRELID1

Column: 13059_2024_3219_MOESM12_ESM.xlsx-Plasma_cells_DOWN-gene
Genes (12): DNAJB1, HSPA1A, MT-ND4, RPL13A, MT-CO2, HSPD1, HSPA1B, MT-ND1, MT-CYB, HSP90AA1, MT-ATP6, MT-CO3

Column: 13059_2024_3219_MOESM12_ESM.xlsx-Plasmablasts_UP-gene
Genes (44): CCDC85B, GTF3A, TUBB4B, XBP1, H2AC6, JUN, TMSB10, HLA-C, NOP53, H1-2, MRPL23, RPL39, TXNIP, RPS23, RPL35A, H2BC11, PPP1R15A, RPS29, RPS28, TRAPPC5, MT-ND4L, CCR10, MCL1, TMEM160, H1-4, IER2, TERF2IP, ITM2B, KRT10, RPL36A, NDUFAF8, RPL30, PRELID1, TXNL4A, JUNB, H3-3B, NFKBIA, LUC7L3, NDFIP1, H1-10, SRSF2, SRRM2, FTH1, SERP1

Column: 13059_2024_3219_MOESM12_ESM.xlsx-Plasmablasts_DOWN-gene
Genes (13): HSPA1B, HSPD1, RPS10, HSP90AB1, MT-CO3, HSPA1A, HSPE1, RPL13A, HSPH1, HSP90AA1, MT-CYB, FAM107B, DNAJB1

Column: 13059_2024_3219_MOESM12_ESM.xlsx-Stromal_cells_UP-gene
Genes (7): LTBP4, RPS25, CFD, RPS28, RPS21, HLA-C, ITM2B

Column: 13059_2024_3219_MOESM12_ESM.xlsx-Stromal_cells_DOWN-gene
Genes (5): NAMPT, SOCS3, HSPA1B, HSPA1A, DNAJB1

Column: 13059_2024_3219_MOESM13_ESM.xlsx-B_cells_UP-Differentially_expressed_DE_genes_between_fixed_cryo_versus_cryo_human_colon_biopsies_separated_by_cell_population
Genes (7): B2M, FUS, HLA-B, RPS3, PABPC1, ORAI2, RPS10

Column: 13059_2024_3219_MOESM13_ESM.xlsx-B_cells_DOWN-gene
Genes (59): JUND, RPS26, COMMD6, COX7C, RPL22, RPL36, RPS24, HSPE1, RPS29, RPS13, RPS15A, RPL41, COX6B1, RPL34, RPS27, RPLP1, RPL23, HLA-C, FAU, MT-ND3, RPS23, RPL35A, MT-ND4L, RPL30, RPS18, TOMM7, ATP5ME, RPL36A, RPS28, EIF3L, ATP5F1E, RPL27A, COX7B, RPL31, RPL27, RPL32, RPL24, RPL35, RPS21, RPL26, UBA52, RPS8, UQCRB, TMSB10, RPL28, RPL39, RPS17, SERF2, RPL38, TMA7, RPS15, RPL21, RPL37, RPS19, RPLP2, RPS20, RPS12, RPS25, RPL37A

Column: 13059_2024_3219_MOESM13_ESM.xlsx-B_cells_cycling_UP-gene
Genes (18): SMAP2, GMDS, LAPTM5, ANP32B, CD37, HNRNPA1, CD22, RGS13, OAZ1, HLA-DMB, POLD4, VPREB3, RPRD1B, MS4A1, RPS10, PARP1, IRAG2, HLA-DRA

Column: 13059_2024_3219_MOESM13_ESM.xlsx-B_cells_cycling_DOWN-gene
Genes (15): SUB1, ZFP36, JUN, ATXN1, S100A4, ATP5F1E, RPS21, AHNAK, RPS28, VIM, CRIP1, MT-ND3, HLA-C, EMP3, ANKRD28

Column: 13059_2024_3219_MOESM13_ESM.xlsx-CD4_T_cells_UP-gene
Genes (29): EEF1G, EEF1B2, RPS2, EIF5A, TIGIT, BTF3, PNISR, FUS, SMAP2, HNRNPA1, PTPRC, B2M, RPL7, RPS10, PRRC2C, NPM1, GABARAP, RPS3, CHD1, RPL10, HLA-B, RPL3, RACK1, RPL7A, GPBP1, FYB1, RPL5, PABPC1, ZNF331

Column: 13059_2024_3219_MOESM13_ESM.xlsx-CD4_T_cells_DOWN-gene
Genes (73): VIM, MT-ND4L, RPL27, CRIP1, RPL37A, POLR2L, RPL35A, RPS27, HLA-C, RPL38, RPS29, RPL36A, HSP90AA1, JUND, RPL27A, RPL28, RPS26, RPS12, COMMD6, RPS24, MT-CO1, RPL34, ANXA1, COX7C, RPLP1, HSPA8, RPS18, ELOB, RPS15A, ATP5F1E, S100A6, TMSB10, HSPA1B, RPS15, RPL22, TOMM7, ITM2B, RPLP2, ATP5MK, HSPE1, COPS9, RPL36, SEC61G, RPL41, PHGR1, RPL39, HSPA1A, S100A4, RPS28, RPL31, IFITM1, RPS23, FAU, CD52, RPL35, RPS21, RPL26, ATP5ME, TGFB1, RPL32, RPS25, H4C3, RPS17, TMA7, UBL5, MT-ND3, RPL30, UBA52, RPS19, ARF5, OST4, RPL37, MT-CO3

Column: 13059_2024_3219_MOESM13_ESM.xlsx-CD8_T_cells_UP-gene
Genes (19): HNRNPA1L3, CXCR4, MYADM, OAZ1, NFKBIZ, PABPC1, HNRNPA1, RPS3, H3-3B, DDIT4, IRF1, HLA-B, RPL3, RPL9, EZR, RPS10, LMNA, EIF4A1, B2M

Column: 13059_2024_3219_MOESM13_ESM.xlsx-CD8_T_cells_DOWN-gene
Genes (85): TRAPPC5, RPLP2, CRIP1, RPS29, JUND, UQCR10, MT-ND6, RPL27, RPL35A, NDUFB1, COX6B1, NDUFA3, TMSB10, HSPH1, RPS8, MZT2B, RPL28, RPL31, S100A4, HSPA1B, ARF5, RPL23, CCDC85B, ATP5MK, TMA7, RPL21, RPL30, SNRPG, NCF1, RPS15, ELOB, COX6C, IFITM1, SNRPF, RPS14, COPS9, MT-ND4L, HLA-C, RPS19, RPL32, RPS12, RPL36A, RPL37A, OST4, HSPA1A, H4C3, RPL37, RPS15A, CD52, RPS24, RPS25, RPS26, NDUFS5, RPS27, RPS27A, RPL34, SEM1, MT-ND3, ITM2B, UBA52, RPS28, TOMM7, HSPE1, RPL39, RPLP1, COX7C, FAU, ATP5F1E, RPS17, HSP90AA1, RPL36, RPL27A, MT-CO1, RPL41, RPS21, RPL35, ATP5ME, RPS23, UQCRB, RPL38, HCST, RPL26, TARS3, SERF2, RPL22

Column: 13059_2024_3219_MOESM13_ESM.xlsx-Colonocytes_1_DOWN-gene
Genes (14): RPS21, PLCG2, SNORC, ATP5F1E, TRAPPC5, RPS27, RPS29, C19orf33, RPL37, HLA-C, RPL37A, MT-ND3, ATP5ME, TXNIP

Column: 13059_2024_3219_MOESM13_ESM.xlsx-Colonocytes_2_UP-gene
Genes (11): H3-3B, RPS10, FOS, PABPC4, ELF3, CCNL1, HLA-B, TMEM37, KLF6, EIF1, ARL4A

Column: 13059_2024_3219_MOESM13_ESM.xlsx-Colonocytes_2_DOWN-gene
Genes (26): ELOB, PLCG2, ATP5MJ, TRAPPC5, ATP5ME, COX17, C19orf33, RPS28, ATP5F1E, RPL34, RPL37A, CEACAM5, MT-ND3, PIGR, SEC61G, HLA-C, MT-ND4L, RPL37, SMIM22, ROMO1, HSPA1B, RPS29, PHGR1, ARF5, S100A6, MT1E

Column: 13059_2024_3219_MOESM13_ESM.xlsx-Colonocytes_PLCG2_UP-gene
Genes (13): RPS10, MT-ND2, EIF1, MT-ATP6, PABPC1, PABPC4, MT-ND4, KLF6, MT-ND1, B2M, COXFA4L3, ELF3, HLA-B

Column: 13059_2024_3219_MOESM13_ESM.xlsx-Colonocytes_PLCG2_DOWN-gene
Genes (27): RPL36A, RPL36, ANGPTL4, H2AC12, AFF4, H4C3, ATF3, ID2, ATP5ME, ZRANB2, PLCG2, RPL37A, H3C1, RPL37, RPS15A, CSRNP2, H2AC19, TMSB10, MT-ND3, RPS29, MED29, RPS27, MT-ND4L, ATP5F1E, PERP, RPS21, RPS28

Column: 13059_2024_3219_MOESM13_ESM.xlsx-M2_macrophages_DOWN-gene
Genes (5): RPS28, RPS21, RPL37, RPS29, HSPA1B

Column: 13059_2024_3219_MOESM13_ESM.xlsx-NK_cells_DOWN-gene
Genes (18): RPL37, RPS15, RPS29, RPS15A, RPLP2, RPL28, HLA-C, RPL37A, RPS28, RPS27, RPS21, MT-ND3, RPL36A, RPL35, RPL41, RPL38, RPL39, RPL34

Column: 13059_2024_3219_MOESM13_ESM.xlsx-Plasma_cells_DOWN-gene
Genes (85): ATP5F1E, DNAJB1, TOMM7, HSP90AB1, RPS25, RPL37, MT-ND4L, RPL28, PET100, OST4, COPS9, TMSB10, RPS14, JUND, RPL23, ZFAND2A, COX6C, NAA38, XBP1, RPL36, RPS17, UQCRB, HSP90AA1, ATP5MK, UBL5, SEC61G, TRAPPC5, RPS21, RPL36A, EIF3L, NCF1, RPL24, RPL22, RPL27A, RPS15A, RPS11, RPLP1, MT-ND3, RPS29, HSPA1A, RPL41, HSPH1, RPS8, RPS23, HLA-C, MZT2B, RPS26, RPS28, RPS27, ATP5MG, RPL27, RPL39, RPL37A, RPL32, RPS12, RPS19, RPL35A, ELOB, RPL21, RPL31, FAU, UQCR11, HSPA1B, COX7C, RPL34, RPL38, SERF2, RPL35, HSPD1, FKBP2, TMA7, NDUFA3, RPL23A, HSPE1, RPLP2, RPL26, TMEM258, UBA52, RPL11, RPS15, RPS24, RPL30, MRPL23, NDUFA1, RPS27A

Column: 13059_2024_3219_MOESM13_ESM.xlsx-Plasmablasts_UP-gene
Genes (8): HNRNPA1L3, LMNA, TAGLN2, PABPC4, H3-3B, HLA-B, FTL, RPS10

Column: 13059_2024_3219_MOESM13_ESM.xlsx-Plasmablasts_DOWN-gene
Genes (112): RPL27A, JUND, KRT10, POLR2L, MTLN, RPL37A, NDUFB2, RPL11, RPL24, ATP5MF, RPL36AL, NDUFB1, RPL21, RPL28, RPL26, MZT2B, NDUFA3, UQCRB, ROMO1, RPL32, RPL35A, RPL35, RPS12, RPL13A, RPS18, RPS13, XBP1, ATP5MK, HSPH1, MEF2C, HSPA1A, RPS27, POLR2I, ARLN, RPS17, RPS27A, RPS23, RPL41, TMA7, RPLP2, NDUFA13, COX7A2, RPS24, RPS15, COX17, FAU, RPL38, RPS28, TMSB10, RPS16, UBA52, RPL30, COXFA4, NDUFB4, COPS9, SERF2, RPS11, UQCR11, MT-ND4L, RPS20, DNAJB1, ELOB, RPS8, TRAPPC5, RPS25, OST4, RPS15A, RPL27, PHGR1, UQCRQ, RPL37, RPL23, RPL36, SEC61G, RPL36A, RPL39, EIF3L, RPS19, COX6C, HSPE1, HLA-C, ATP5F1E, RPL34, MIF, UBL5, RPL31, ATP5MG, SEC62, COMMD6, HSPD1, RBIS, RPL23A, RPS26, RPL22, SEC61B, HSP90AA1, TMEM258, RPS14, FKBP2, COX7C, TOMM7, SERP1, RPS29, RPLP1, NDUFA1, MT-ND3, PET100, COX6B1, RPS21, ATP5ME, ATP5MJ, HSPA1B

Column: 13059_2024_3219_MOESM13_ESM.xlsx-Stromal_cells_DOWN-gene
Genes (9): RPS29, MT-ND3, CXCL12, RPS27, RPS28, RPL36, SELENOP, HLA-C, RPL37

Column: 13059_2024_3219_MOESM13_ESM.xlsx-Transit-amplifying_TA_cells_UP-gene
Genes (5): RPS10, PABPC4, CORO1A, PARP1, CD37
